Paper: PMC11631613
Gene lists read by software from the paper's tables and supplementary files (Rummagene). Names were converted to human gene symbols, whatever the organism studied; row order is not kept.

Column: fbioe-12-1481295.nxml-TABLE_1-Gene
Genes (40): AGRN BGN COL14A1 COL1A1 COL1A2 COL3A1 COL4A1 COL4A2 COL4A3 COL5A2 COL5A3 COL6A1 COL6A2 COL6A3 COL6A6 COL7A1 DCN DES ELN FN1 FNDC1 HSPG2 ICAM1 LAMA2 LAMA4 LAMA5 LAMB1 LAMB2 LAMB3 LAMB4 LAMC1 LAMC2 LAMC3 NID1 NID2 PRG4 TUBA1B TUBB4B VCAM1 VIM
